Paper: PMC7408929
Gene lists read by software from the paper's tables and supplementary files (Rummagene). Names were converted to human gene symbols, whatever the organism studied; row order is not kept.

Column: cells-09-01566.nxml--Target_Gene
Caption: cell capacity for proliferation, invasion, migration and angiogenesis. Their target genes are summarized in **Table 2**  Targets directly downregulated by miR-615-5p in cancerIGF2AKT1 AKT2SHMT2IGFR1DDR2EGFRNF-kB2MEF2CJUNBCCND2SF3B3RAB24FIBRO-NECTIN-1
Genes (8): IGF2, GDF5, OCLN, PICK1, FOXO1, CELF2, HMGB3, DDIT3

Column: cells-09-01566.nxml--Target
Genes (12): SHMT2, IGF2, NFKB2, EGFR, MEF2C, RAB24, DDR2, CCND2, SF3B3, AKT1, FCGR1A, JUNB
